Source: Rummagene, which extracts columns of genes from supplementary tables. Genes are given as human symbols even where the study used another organism, and not in the table's order.

Genes (13): ACSL1, AGT, APOM, CYP27A1, ESR1, FABP1, FN1, MAPK8, SEMA3A, TNFSF10, UGT2B15, UGT2B4, UGT2B7
Column: v1.xml-Table_2-Gene_Symbol

Paper: PMC3412912
